Gene lists read by software from the paper's tables and supplementary files (Rummagene). Names were converted to human gene symbols, whatever the organism studied; row order is not kept.

Genes (5): C1QA, C1QB, C1QC, JAK1, PTGS2
Column: fgene-13-1045244.nxml--MCC
Caption: The gene symbol and function details of the hub genesCTNNB1IL6CD34IGF2MAPK11

Genes (5): JAK1, PDGFB, PML, PTGS2, USF1
Column: fgene-13-1045244.nxml--EPC
Caption: The gene symbol and function details of the hub genesCTNNB1IL6CD34IGF2MAPK11

Genes (5): C1QA, C1QB, C1QC, JAK1, SFRP1
Column: fgene-13-1045244.nxml--MNC
Caption: The gene symbol and function details of the hub genesCTNNB1IL6CD34IGF2MAPK11

Genes (5): C1QA, C1QB, PDGFB, PML, VCL
Column: fgene-13-1045244.nxml--Degree
Caption: The gene symbol and function details of the hub genesCTNNB1IL6CD34IGF2MAPK11

Genes (5): BCAR1, JAK1, PML, PTGS2, VCL
Column: fgene-13-1045244.nxml--Closeness; fgene-13-1045244.nxml--Radiality
Caption: The gene symbol and function details of the hub genesCTNNB1IL6CD34IGF2MAPK11

Genes (5): CD34, CTNNB1, IGF2, IL6, MAPK11
Column: fgene-13-1045244.nxml--Gene_symbol
Caption: The gene symbol and function details of the hub genesCTNNB1IL6CD34IGF2MAPK11

Paper: PMC9626979
